Paper: PMC3779344
Source: Rummagene, which extracts columns of genes from supplementary tables. Genes are given as human symbols even where the study used another organism, and not in the table's order.

Column: v1.xml-Table_3-Gene
Genes (12): MT1E, UGT2B4, UGT1A6, GCK, CAT, UGT1A9, UGT1A8, GAA, UGT1A7, SOD2, GSTP1, UGT2B7

Column: v1.xml-Table_5-Unnamed_0
Genes (5): CAT, GSTP1, MT1E, UGT2B4, GAA
